Paper: PMC5593154
Source: Rummagene, which extracts columns of genes from supplementary tables. Genes are given as human symbols even where the study used another organism, and not in the table's order.

Column: supp_mcs.a001776_Supplemental_Material.docx-1-Gene
Caption: Supplemental Material
Genes (525): AAAS, AASS, ABCC8, ABCD1, ABCD4, ACADM, ACADS, ACO2, ACOX1, ACTA2, ACTB, ACTG1, ACVRL1, ACY1, ADA2, ADAMTSL2, ADAT3, ADGRG1, ADK, ADSL, AGA, AHI1, AIFM1, AIMP1, AIPL1, ALDH3A2, ALDH5A1, ALDH7A1, ALG1, ALG11, ALG12, ALG13, ALG2, ALG3, ALG6, ALG8, ALG9, ALPL, ALX4, AMACR, AMT, APC, APP, ARG1, ARHGAP31, ARHGEF9, ARID1A, ARID1B, ARL13B, ARSA, ARX, ASCL1, ASL, ASPA, ASPM, ASXL1, ATM, ATOH7, ATP10A, ATP13A2, ATP6V0A2, ATP7A, ATP8A2, ATR, ATRX, ATXN10, AVPR2, B3GALNT2, B3GLCT, B4GALT1, BAZ1B, BCKDK, BCL7B, BCS1L, BDNF, BRAF, BUB1B, C3, CASK, CASQ2, CASR, CC2D2A, CCDC88A, CDKL5, CDKN1C, CEP290, CEP41, CFB, CFH, CFHR1, CFHR3, CFI, CHD2, CHMP1A, CHRNA2, CHRNA4, CISD2, CLCN2, CLIP2, CLN3, CLN5, CLN6, CLN8, CNTN2, CNTNAP2, COG1, COG4, COG5, COG6, COG7, COG8, COL11A1, COL4A1, COL4A2, COMT, COQ2, COQ8A, COX10, COX15, COX6B1, CRB1, CRKL, CRX, CTLA4, CTSD, CTSF, CUL4B, CYFIP1, CYP27A1, DAG1, DCTN1, DDOST, DGKE, DHCR24, DHFR, DLD, DNAJC5, DOCK6, DOLK, DPAGT1, DPM1, DPM2, DPM3, DPYS, DYNC1H1, EARS2, EDN3, EFHC1, EGF, EHMT1, EIF2B1, EIF2B2, EIF2B3, EIF2B4, EIF2B5, EIF4H, ELN, EMX2, EOGT, EPG5, EPM2A, ERCC1, ERCC2, ERCC5, ERCC6, ERCC8, ESCO2, EXOSC3, EZH2, FA2H, FAM111A, FBP1, FGF8, FGFR1, FGFR2, FGFR3, FH, FKBP6, FKRP, FKTN, FMR1, FOLR1, FOXG1, FOXRED1, FTL, FUCA1, FXYD2, GAA, GABRA1, GABRB3, GABRG2, GALC, GAMT, GATA4, GATM, GBA1, GBE1, GCDH, GCK, GCSH, GFAP, GFM1, GJA1, GJC2, GK, GLA, GLB1, GLDC, GLI3, GLRB, GLUL, GMPPA, GMPPB, GNAQ, GNE, GRIA3, GRM1, GRN, GSS, GTF2I, GTF2IRD1, GUCY2D, GYS1, GYS2, HADH, HDAC4, HDAC8, HEXA, HLA-B, HLA-DQA1, HLA-DQB1, HLCS, HMBS, HMGB3, HOXB1, HPD, HSD17B10, HSPD1, HTT, HUWE1, HYCC1, IFNG, IL1A, IL1B, IMPDH1, INPP5E, INS, INSR, IQCB1, IRF5, IRX5, ITGA7, ITGB2, IVD, KANSL1, KAT6B, KCNJ10, KCNJ11, KCNJ13, KCNMA1, KCNQ2, KCNQ3, KCNT1, KCTD7, KDM5C, KIF21A, KIF7, KMT2D, LARGE1, LAT2, LBR, LCA5, LETM1, LIMK1, LIPA, LMBRD1, LMNA, LMNB1, LMNB2, LRAT, LYST, MAGEL2, MAGT1, MBD5, MECP2, MED12, MEF2C, MEFV, METTL27, MFSD8, MGAT2, MLH1, MLX, MLXIPL, MLYCD, MMACHC, MMADHC, MOGS, MPDU1, MPI, MRPS22, MRS2, MSH2, MSH6, MSX2, MT-ND1, MT-ND4, MT-ND5, MT-ND6, MTM1, MTR, MTRR, MVK, MYH3, MYO5A, NAA10, NAGA, NAGLU, NDE1, NDN, NDP, NDUFA1, NDUFA10, NDUFA11, NDUFA2, NDUFAF1, NDUFAF2, NDUFAF3, NDUFAF4, NDUFAF5, NDUFAF6, NDUFB3, NDUFS1, NDUFS2, NDUFS3, NDUFS4, NDUFS6, NDUFS7, NDUFS8, NDUFV1, NDUFV2, NELFA, NEXMIF, NF1, NHLRC1, NIPA1, NIPBL, NLGN3, NLGN4X, NMNAT1, NOTCH3, NPC1, NPC2, NPHP1, NSD1, NSD2, NSDHL, NTNG1, NUBPL, OCA2, OCRL, OFD1, OTX2, PAFAH1B1, PAH, PAX2, PC, PDCD10, PDGFB, PDGFRB, PDHA1, PDP1, PDSS2, PEX1, PEX10, PEX11B, PEX12, PEX13, PEX14, PEX16, PEX19, PEX2, PEX26, PEX3, PEX5, PEX6, PEX7, PGK1, PGM1, PHOX2A, PHOX2B, PHYH, PIGL, PIK3CA, PLA2G6, PLP1, PMM2, PMS2, PNKP, POLG, POLH, POMGNT1, POMT1, POMT2, PPT1, PREPL, PRF1, PRICKLE1, PROP1, PRPS1, PRRT2, PSAP, PTCH1, RARS2, RBM8A, RBPJ, RD3, RDH12, RECQL4, RET, RFC2, RFT1, RNF213, RNF216, ROGDI, RPE65, RPGRIP1, RPGRIP1L, RPL10, SATB2, SC5D, SCN1A, SCN2A, SDHA, SDHAF1, SDHD, SEC23A, SETBP1, SGSH, SH2B1, SHANK2, SHANK3, SHH, SIX3, SLC12A3, SLC17A5, SLC19A3, SLC1A3, SLC20A2, SLC25A20, SLC29A3, SLC2A1, SLC35A1, SLC35C1, SLC3A1, SLC46A1, SLC6A8, SMAD4, SMARCA2, SMARCA4, SMARCB1, SMARCE1, SMS, SNRPN, SOBP, SOST, SPATA7, SPG11, SPINK5, SRD5A3, ST3GAL5, STAMBP, STAT4, STXBP1, SUMF1, SUOX, SURF1, SYNGAP1, TACO1, TBC1D24, TBCE, TBL2, TBP, TBX1, TCF4, TCIRG1, TCTN1, TCTN2, TCTN3, TFAP2A, THBD, TMEM126B, TMEM138, TMEM165, TMEM216, TMEM231, TMEM237, TMEM67, TPP1, TREX1, TRPS1, TSC1, TSC2, TSEN54, TSFM, TTC21B, TTR, TUBB3, TUFM, TULP1, TUSC3, UBE3A, UBR1, UPB1, VDR, VLDLR, VPS13A, VRK1, WDR73, WFS1, XK, XPA, ZBTB20, ZEB2, ZNF592
